Paper: PMC8141858
Source: Rummagene, which extracts columns of genes from supplementary tables. Genes are given as human symbols even where the study used another organism, and not in the table's order.

Column: fgene-12-657499.nxml--Gene
Caption: in regulating gene expression, we summarized the number of known eQTLs within each region (**Table 8**)  Number of eQTLs located within identified regions in skin tissues exposed or not exposed to sunHP1BP3PLXNB1DAG1LOC101928000USP6ZC3H10ESYT1MYL6BCOQ10ASHMT2NDUFA4L2STAC3R3HDM2INHBCFXNSLFN12SEPT7P2ANKRD52
Genes (16): USP6, ANKRD52, INHBC, COQ10A, SHMT2, DAG1, COXFA4L2, ZC3H10, FXN, STAC3, SLFN12, PLXNB1, HP1BP3, MYL6B, ESYT1, R3HDM2
